Paper: PMC12753782
Source: Rummagene, which extracts columns of genes from supplementary tables. Genes are given as human symbols even where the study used another organism, and not in the table's order.

Column: 41423_2025_1360_MOESM3_ESM.xlsx-Supplementary_Table_1-Unnamed_2
Genes (39): MSR1, ANXA2R, CLIP2, POLQ, PCLAF, NOS2, TMEM255A, UGT8, SGO2, CCDC120, PLCD1, ARSF, MSMP, CDC6, GIMAP2, ACKR1, WDR62, CENPP, SLC25A53, SERP2, LCTL, RCAN1, NCAPG, NEGR1, VCL, ICAM3, NPAS1, NEK2, CBX8, HMMR, SLC7A14, LEPR, CCDC69, PLK1, H4C8, HAMP, ESCO2, NDC80, FAM229A

Column: 41423_2025_1360_MOESM3_ESM.xlsx-Supplementary_Table_3-Supplementary_Table_3_HLA-I_haplotype_of_healthy_donors_included_in_this_study
Genes (5): HDAC2, HDAC6, HDAC4, HDAC5, HDAC3
